Paper: PMC11986991
Gene lists read by software from the paper's tables and supplementary files (Rummagene). Names were converted to human gene symbols, whatever the organism studied; row order is not kept.

Column: main.nxml-Table_1-Gene_Locus
Genes (6): ALX4, FGF10, FGFR2, FOXL2, SF3B2, SOX10
